Paper: PMC10706478
Source: Rummagene, which extracts columns of genes from supplementary tables. Genes are given as human symbols even where the study used another organism, and not in the table's order.

Column: foods-12-04334.nxml--No
Caption: into 15 parts, and 15 different processes were used for fixing as presented in **Table 2**  Fixing single-factor experimentF1F2F3F4F5F6F7F8F9F10F11F12F13F14F15
Genes (10): ATP5PF, F10, F11, F12, F2, F3, F5, F7, F8, F9
